Paper: PMC4318436
Source: Rummagene, which extracts columns of genes from supplementary tables. Genes are given as human symbols even where the study used another organism, and not in the table's order.

Column: 12864_2015_Article_1254.nxml--Unnamed_0
Caption: The ERCC spike-in control analysis for all individual samples is presented in Table **1**  ERCC spike-in control analysis for assessment of transcript expression reproducibility and dynamic range in all individual samples sequencedC1C2C3C4C5C6C7C8C9C10C11C12
Genes (8): C12orf57 C2 C3 C4A C5 C6 C7 C9
